Paper: PMC7031347 (part 1 of 2)
Source: Rummagene, which extracts columns of genes from supplementary tables. Genes are given as human symbols even where the study used another organism, and not in the table's order.

Column: Table_4.xlsx-miRDB-Gene_Symbol
Caption: ninety three overlapping genes were identified as the targets of miR-20a-5p (Figure 2C and **Table S4**)  List of target genes regulated by miR-20a-5p  Click here for additional data file
Genes (1374): SNX21, RAPH1, ZFYVE21, CYP26B1, HCN4, RFK, PPP6R2, GOLPH3, BLTP3A, SLC4A4, BTN3A1, NANOS1, ATG7, BBX, LHX8, REV3L, ZNF367, ZFYVE16, RAB3B, SUSD6, C2CD2, IFIT5, DSTYK, SNX9, SAMD12, ZBTB21, FRS2, TNS1, TMEM50B, SFR1, KPNA4, MEX3D, AFG1L, AMER2, SCN2A, NBEAL1, SIK1, CORO2B, BUD23, PCDHA1, ADARB1, TMUB2, VLDLR, GNS, SUMF1, KDM2A, PDZD11, NMUR2, ZBTB4, PHF6, RETREG2, EREG, SRPK2, DGKH, ARMC8, LRRC20, ANKRD52, KIAA0513, PIP4K2A, AGFG2, ATXN1L, FAM13C, MAP3K3, NTRK3, LRRC55, GIGYF1, ZNF561, ACBD5, GKAP1, WDR36, ZNF502, TMEM9B, UBR1, LHFPL2, NEDD4L, MAPK9, RAB30, GJA1, TAOK1, AFF4, TBC1D17, HS3ST5, IKZF2, INTS6, ATE1, VDAC1, MAP3K12, MAPK8, ATL3, COX8C, SEMA7A, FMNL3, ZBTB20, ZFYVE26, CNTNAP3B, WDCP, ABI1, CNTNAP3, SMOC2, AP4S1, ENTREP2, KCNB1, HLF, LRP1B, AKT3, ITPKB, ANKRD50, SLITRK2, IGSF10, NKIRAS1, C1orf52, EEA1, MYO5B, ARL1, UBE2B, TMBIM6, CLIP4, WDFY2, RNF38, TNC, ZNF2, RNF2, PRR27, KLHL15, SLC24A2, DDX46, RLIM, RBSN, PLEKHM1, SAMD8, GBF1, SMAD4, MKRN1, TP73, CAV1, ADAT2, SIRPA, ARL4C, PARD6B, NFIB, DORIP1, ANKRD17, ENSA, RAB11FIP4, JPT1, SMOC1, CNOT4, NCKAP5, CPOX, DNAL1, TFAM, FAS, TBC1D15, FZD3, KPNA3, FYCO1, WNK3, TGM2, GNB5, MIMS1, CYBRD1, CDC25A, PXDN, CAMTA1, PHC3, CARNMT1, FNDC3B, MMP2, TTC39C, ZNF25, OLIG1, RB1, TMEM267, STK11, ANKRD29, CDC37L1, MTDH, RPL17-C18orf32, PTPDC1, RNASEH2B, PHIP, ACTR1A, GPR137C, TP53INP1, LAMA3, ENTPD5, KLHL36, GALNT10, FBXO11, SLCO1C1, FGD4, GPR63, CXCL14, SCAMP5, EYS, SQSTM1, PIK3R1, F2R, PCDHA9, YPEL4, CKAP2, PCDHA3, MMAA, MCL1, MAP3K14, RNF145, PCDHA12, SLC29A2, PTGDR, CEP126, SERP1, DYNLT5, OSM, KIRREL1, VPS53, ZBTB6, NTN1, P2RX4, UTP14C, PTPN21, IQSEC2, DDX5, LITAF, COQ2, FGF12, ZFP28, FOXA1, SLC67A2, CSRNP3, PDGFRA, DNAJC16, GABRA1, RGMB, GLO1, CHRM2, MICA, UGCG, FOXL2, RETREG3, SPECC1, PUDP, TRDN, LPGAT1, SLC22A23, SHOC2, SOWAHC, ZNF445, AVL9, RNASEL, CDCA7, PCDHA13, ATXN7L1, CLXN, PPP4R3B, CYP20A1, KANSL1L, DYNC1LI2, TNFSF13B, GUCY1A1, USP24, RAD17, ST8SIA2, MID1, LAMP5, PITPNA, SLC31A2, TRAPPC10, KMT2A, SMIM14, NFIC, STARD8, AHNAK, FURIN, LTV1, PRRG1, RPS6KA2, GPR6, PTGS1, AIFM2, TRIP11, SLC49A4, OCRL, DNM1L, FJX1, BTG2, NR2C2, CNN1, CFL2, KIF13A, PTGFRN, CHP2, SCD, FLT1, SYT17, MECP2, C18orf32, SLAIN2, RNF6, ASXL3, TANC1, MAPK4, CBX5, ADGRL3, INO80, PSD, PLPPR5, LAMP3, PTH, AP1G1, SOCS6, NRBP1, SMAD6, FBXO21, ABHD2, XRRA1, ZBTB47, TBL1X, PTPN4, MICU3, STX6, GK5, RASGRF2, MTMR3, XIAP, CCNG2, ENTPD4, FBXL22, CCDC68, ZNF532, NFE2L1, RORA, CCSER2, ABT1, SAR1B, LMO3, MTCL2, DLGAP1, TAOK3, SLC36A1, AHRR, SCAMP2, RUNX3, BAHD1, KMT2C, LRIG1, CREBRF, SCN3A, TMEM138, EZH1, SH3GLB1, ORMDL3, TXLNA, CXCL6, MOSMO, TSC22D2, NBEA, CRIM1, SH2D5, GINS4, ERC1, KIF5A, TAOK2, INHBA, GPR137B, DMTF1, CDH24, NTRK2, PCDHA10, UEVLD, NCOR1, GRTP1, NR2C2AP, C9orf40, NPAS2, C3orf38, VEGFA, KCNJ8, TNFRSF21, PPP3R1, NOL4, HAUS8, CADM2, NPM1, FIBIN, DNAJC27, SLMAP, ZNF362, CREB5, HBP1, RUBCN, UBE2W, CTDSPL2, UNC80, CHAF1A, REEP3, RASA2, RSRP1, FSD1L, UCP3, MAP10, EIF4H, BECN1, GPR26, PPP1R15B, DMRTA2, IPCEF1, ANO6, IKZF4, ANKFY1, TTPAL, RNF217, ARHGAP1, SFXN5, GIT2, PDGFRB, PXK, DEDD, HIBCH, RRAGD, LIF, UBXN2A, STK11IP, CTSA, IPO5, PDE3B, ITPRIPL2, SLC5A3, MVK, PON2, CRY2, ZNF264, USP28, ANKH, SALL1, EPHA7, FXR1, ULK1, PRR16, PKMYT1, PURB, SLC11A1, MED17, TRIM8, SEMA4B, BOD1L1, NT5E, NPLOC4, IL17RD, FBXO28, TCEAL7, HESX1, SHTN1, STYX, TTR, CCSER1, RORC, SLC16A6, BCL2L15, OSTM1, DUSP2, DCTN6, RCOR1, SLC39A6, ZNF280B, DPYSL5, PANK3, ST6GALNAC3, LIMA1, MARVELD3, REL, KLHL20, NAGK, PDS5A, YPEL2, NTN4, TM2D2, SNX12, CAPN15, GRAMD1A, DIP2A, PDCD1LG2, TASOR, GAB1, AKAP5, GPATCH2, PLS1, ZNF652, KIF23, HMBOX1, BICD2, HYCC2, RGS4, RUFY2, RB1CC1, ZNF800, SYT16, WNK1, MS4A14, CCSAP, EIF5A2, JRKL, MAPRE3, ZNF780B, BRMS1L, IGF2BP1, ADAM9, MRGPRX3, PPP6C, SOBP, CAAP1, ABCD2, CYP2U1, NR2E3, SIKE1, CAPRIN2, CAMK2N1, PCDHA5, OGA, MRTFB, F2RL3, B2M, URI1, PLAG1, FBXL5, PHTF2, EIF4A2, RD3, ABHD5, MYO19, KRT10, AJUBA, MAP3K2, CERCAM, ZFPM2, TAFA1, PHF1, SEMA5A, LYPD6, RPS6KA6, SUCO, WFS1, SP8, NRSN1, RNF13, PAX6, USP53, PHAF1, UBAP1, FAM227A, DOK6, HYDIN, TNFAIP1, NCEH1, NACC2, HECTD2, DPY19L3, DNAJB9, FAM13A, TRIP10, SASH1, GPC6, BTG3, TIAM1, NEUROG1, CENPQ, RPS6KA4, ZDHHC21, MCC, ELK3, KPNA2, ITCH, GNPDA2, GOLGA1, TENM1, FAXC, GDF11, KLF11, CEP120, ARHGAP24, CCDC71L, RBM12B, TES, NFAT5, ZNF512B, BTBD9, KMT2B, KIF14, KCNQ2, ATP8B1, AGO1, ZFAND4, MYF5, MICOS10-NBL1, ELOA, YWHAQ, PRCP, APP, MCTP2, CHD5, TNRC6B, NR4A3, ARHGEF28, FAM168A, TRPV6, SLC16A9, BCR, SPACA4, ADGRD1, FOXK2, CYB561D1, LIAS, SGMS1, TBC1D8B, FNDC3A, CAPS2, TRIM36, ARID4A, ROCK2, SCN2B, UBE2D1, ZNFX1, BTBD10, PPP1R21, COA5, ARSJ, CAMK2D, DGKE, RAB12, CYSLTR2, SMAD5, CAMK2N2, SLC33A1, NDNF, PDPR, ZDHHC1, DENND5B, TIMP2, L3MBTL3, EAF1, SSH2, UBE3C, RMDN3, VSX1, RAPGEF4, STAT3, PRR14L, TCF7L1, FNIP2, FAM117A, SAMTOR, WDR33, GXYLT1, EGLN3, RHOC, RAB5B, BAMBI, SKIL, UBE2J1, ANKRD13C, FGD5, NPAT, CLEC12A, TET3, FAT2, COMMD6, TRIM37, TAGAP, PGP, TMEM64, SLC6A9, KLF12, TNKS2, ZFYVE9, PLEKHA3, SRGAP1, GCA, SRCIN1, SMAD1, RAB11FIP1, PLEKHM3, VASP, MED12L, AEN, RAP2C, PFKP, MFN2, KCNK10, FGF5, DHRS12, EIF4G2, TBC1D20, BMP2, FAT4, SYTL4, RAX, SLC30A7, SACS, ERAP1, NETO2, SPART, RBBP7, LONP2, CHD9, ZFP91, HMGA2, KIAA1191, SNTG1, MIER2, AP2B1, ADAMTSL5, ZRANB1, KLF10, FAM117B, MYCN, ARHGAP35, LUZP1, LDLR, RNH1, LCOR, ZBTB8A, PDK3, HSPA8, DPYD, ACSL4, RBM41, ITGB8, MMP3, MAT2B, SERF1A, SRSF2, PNPLA4, PFN2, PPARD, TUSC2, MAPK1, PTGR3, TXNIP, COX7A2L, DDIAS, PDGFC, EMSY, FAM8A1, TMEM242, HDAC4, FOXJ3, GTPBP10, RCAN3, ELAVL2, EPGN, TSHZ3, TPM3, ASB1, UBR5, MBTPS1, LASP1, BHLHE41, CMTR2, DPYSL2, MCF2L, SH3PXD2A, ARHGEF18, CD274, TSG101, COL4A2, SNX8, EPB41L5, B3GALT2, SIRT5, CIT, SLC16A7, TOPORS, TMEM123, BBIP1, IRF1, FAM53A, MYO10, RBL1, UNKL, LHX6, PAFAH1B2, PRR15, NOTCH2NLA, DRD1, C3orf70, CDC40, WEE1, RPS6KA1, XIRP2, TMEM127, PRICKLE3, ZNF236, ATXN1, ACIN1, LGI2, CERS6, MXD1, PURA, IPMK, PPP1R1C, NFATC2IP, TBC1D2, SPOPL, VWA8, PRRX1, POLR3G, VPS13C, SH3BP5, NCOA3, LAPTM4A, ARAP2, KMT5B, DENND10, CNOT6, ARHGAP12, KIF26B, PAG1, C11orf58, TPRG1L, IKBIP, MXI1, ITFG1, GPAM, CBFB, REPS2, TMEM131L, FXN, SPTY2D1, TBX3, PSD3, SSX2IP, ATG16L1, RPGR, SRPK1, TYW5, AFF1, RND3, NIN, GON4L, CARD8, CMKLR1, CRYBG3, GABBR2, UBE2Q2, PBLD, ZNF202, MMP24, SEC22C, CLEC12B, TSKU, EGR2, DAZAP2, SS18L1, RASGEF1A, BTBD7, ZNF107, CBX1, ITGA4, WWP2, SIK3, ENPP5, EPHB4, COX7A2, NTNG1, MBD5, KCNJ10, MYT1L, GLIS3, ZDHHC9, CDIN1, RGMA, SFMBT1, LRP8, CD69, NHSL3, ST3GAL1, RCCD1, RPF2, BICC1, DCBLD2, TMTC1, AGFG1, PTPN3, F2RL2, LDLRAP1, PEX5L, CLOCK, FAM3C, BCL2L11, NIBAN1, EPHA5, MRPL19, UBASH3B, EPS15L1, SLC12A3, ABCA10, HECA, NUP35, MAVS, EGR3, VASH2, DPH6, NEK9, FCHO2, PRND, BMPR2, FOXJ2, MUC17, EEIG1, NAPEPLD, FAF2, HAPSTR1, NENF, NR2C1, MAP3K5, RACGAP1, PTPRO, SGTB, FAM199X, ATAD2, RAPGEFL1, NRIP3, MKNK2, TMCC1, EGLN1, FAM219B, SPATA1, MYNN, MAP7, TMCC3, AREL1, CPEB3, E2F3, PLAGL2, PCMTD1, SERTAD2, PLXNA1, HOOK3, ENTPD7, CYBB, SLC46A3, F3, PAPOLB, DLC1, AKAP11, NIPA1, AP3D1, KLHL28, CMPK1, OLFM3, IL1RAP, DERL2, TANC2, FRMD4B, MPDZ, SOX4, MINDY2, CCND2, PTHLH, YTHDF3, GNB4, METAP1, AKAP13, SLC25A27, BNIP2, RSBN1, PLEKHG1, C6orf141, RBMS1, EIF4E2, PRR11, STK38, ARID4B, MASTL, PEAK1, BLOC1S6, YOD1, SERF1B, MAP3K8, UTP23, THBS2, C6orf120, KLF9, PAX8, PGM2L1, M6PR, COL4A1, COL19A1, TOLLIP, APCDD1, JAK1, FNBP4, SSH1, GMCL1, HARS1, DOCK4, U2SURP, FEM1C, MKLN1, PLEKHO2, ST6GALNAC6, GGCX, CACUL1, TNFSF11, RAB8B, PCDHA7, LRPAP1, KIAA1671, CEP43, RAB22A, AK4, UXS1, CAMTA2, MCM3, RIMBP2, SZT2, NEURL1B, ETV1, RNF11, PPM1A, UNK, SERPINB8, WNT9B, CROT, PRDM6, SYT10, MAP3K9, SOS1, PCDHAC2, ATG14, OSBPL5, COIL, SLC45A4, FANCD2, AGTPBP1, FEM1B, ZXDA, TBCEL, MAP3K1, DENND11, RRAS2, RASD1, MYLIP, ZNF148, FIGNL1, EDA2R, ARSL, TENT5C, ACADSB, SPRY4, CLEC4D, SLC25A43, USP46, BNC2, RGL1, SPSB4, MFSD8, NAA30, PTPRJ, ZNF217, AGA, PANX2, UBASH3A, OSR1, KLF3, LYST, RAB11FIP5, ALX4, CNRIP1, HIF1A, RASSF2, KRT23, EPHA4, TADA2B, PLXDC2, ISM2, ESR1, NHLRC3, S1PR1, RASL12, MCHR2, TIGAR, CBLN4, PSG3, OTUD4, PAPOLA, FBXO31, WDR37, RNF128, DCUN1D3, PRDM10, SDC2, SLC40A1, SLC4A8, RSAD2, ZBTB7A, TCF4, ZNF704, ZNF805, CNOT6L, SLC2A4, MAGI3, MAP3K20, FKBP5, DUSP8, ZBTB33, CSGALNACT1, SRGAP3, PBX3, CDC23, ZC3H7B, CERS2, ZDHHC8, RARB, SH3TC2, C9orf72, APBB2, KLK7, ARHGEF3, ZC3H12C, TMEM25, NDEL1, ADAMTS5, FGD1, RRP15, ABCA1, E2F1, TSPAN9, ZBTB18, NAA50, RILPL1, ERI1, RASL11B, STK17B, OXR1, USP32, PPP1R3B, DLEC1, EXPH5, CYP39A1, RABEP1, MTURN, DAB2, GOSR1, MSTO1, VANGL1, CEP128, RANBP6, PAK5, SLC35F3, NXF1, COA1, CHIC1, PLSCR4, SLC25A36, CNOT7, CD36, LPIN1, SHANK2, ATP1A2, PCDHA2, HMGB3, ZNF385A, RAB10, LRCH1, ZNF827, FASTK, PCDH15, FER, NPAS3, HP1BP3, NRP2, FRMD4A, STXBP5, CALD1, ANKIB1, HAS2, SALL3, EFCAB14, ARHGEF10, PXYLP1, SLC41A1, COL4A3, ARHGAP26, MTA3, MINK1, ZDHHC20, PHLPP2, HPS5, SLITRK4, RBL2, HTR2A, BEST3, PBXIP1, FBXL3, NABP1, SLITRK3, ERBB3, CCND1, SLC24A4, KIF3B, CDKN1A, CNOT12, SESN2, NR4A2, SLC17A7, REST, GBP3, USP3, LIMK1, SETD2, FBXO48, IL6ST, AAK1, PCDHA4, CACNB4, TNRC6C, KLHL2, BMP8B, USP6, CRK, IPO7, MTF1, SORL1, ELK4, RPS6KA5, PPP2R3A, SNTB2, CCL1, ZNF597, TMX3, MRPL43, NSL1, RNF24, VEZF1, TRAF4, PFKFB3, TLE4, TRAPPC14, VPS26A, ZIM3, CCP110, TMED5, PDCD4, MAPRE1, COBL, ABL2, HEG1, ATP12A, C2CD4A, PCDHA6, PKIA, IRF9, PPP2R2A, ZBTB9, STRIP2, SPRED1, NBL1, PREX1, BRWD1, PKD1, NAV2, MOG, THRA, XRN1, TBC1D9, TRIM3, FRMD6, C21orf58, VCPKMT, NEUROG2, AKTIP, TMEM132B, PRRG4, POLQ, PDLIM5, DCUN1D1, JAZF1, PCDHAC1, C2orf69, PAFAH1B1, RELL1, CELSR2, CRIPT, PKN2, CEP97, PTPRD, DCUN1D5, TMEM168, WDFY3, FGL2, USP31, STC1, CEP170, PCDHA11, SUSD1, MIDN, LZIC, TMEM167A, KAT2B, ZSCAN20, BTN3A2, TGFB1I1, MFAP3L, KATNAL1, CTSK, E2F2, IQSEC1, DDHD1, KCNE4, NRG3, SART1, PPP1R12B, FNBP1L, PLCB1, AMIGO2, GABPB1, ZHX2, CSDE1, YTHDC1, SESN3, YES1, PTPRT, GID4, TGFBR2, TMEM100, PCBP2, SULF1, ATG2B, POU2F1, RRM2, PKNOX1, MSR1, CDC5L, NUFIP2, NFE2L2, PGBD5, ANKRD33B, FGF4, CREB1, DSG4, IL25, SMAD7, CABLES1, MYO5C, IPO9, PPP6R3, SKI, ISM1, POGK, NIBAN2, PDRG1, PKD2, MAST3, TET1, RXFP1, PAF1, MDM4, PCDHA8, SNX16, AMPD3, E2F5, MAP3K13, BCL11B, CC2D1A, TMEM265, KBTBD8, SCN1A, MYO1D, SINHCAF, ABCG4, TWF1, ARHGEF11, ZBTB41, PPARA

Column: Table_4.xlsx-TargetScan-Ortholog_of_target_gene
Caption: ninety three overlapping genes were identified as the targets of miR-20a-5p (Figure 2C and **Table S4**)  List of target genes regulated by miR-20a-5p  Click here for additional data file
Genes (1378): STK38, SMOC2, SMTNL2, LZIC, NACC2, TNFSF11, TMEM167A, ZNF697, BRD4, PLCXD3, RHOC, FZD3, PRR14L, SLC2A8, HP1BP3, VWA7, ENPP5, BTBD10, DDIAS, AGFG2, HOXD11, PSD, CCNJ, FOXK2, NHLH1, DORIP1, LPGAT1, MYLIP, DCUN1D3, RAP2C, AMER2, XIAP, POFUT1, MARCHF4, FRZB, SLC71A1, MSL1, TRAPPC10, CEP57, NBL1, SACS, LAMP1, CHAF1A, CALD1, NDEL1, FIBIN, ADIPOR2, UBC, PTGDR, PAK3, SCN2B, GPR37, PCNP, RHO, MTURN, KIAA0513, ST6GALNAC6, PCDHA7, PPP6R1, FITM2, KLF9, GXYLT1, ZNF280B, STRIP2, NR4A2, RACGAP1, DGKQ, ST8SIA2, NBEA, SYNE1, PAK5, CORO2B, BNIP2, BTG2, CBX8, RNF145, SPOPL, FZD4, PPP6R2, ZNF367, CELF2, VPS13C, SYAP1, ZNF385A, MYT1L, FOXJ3, NRIP3, PAF1, BCL11B, ATXN1, ZBTB14, FYCO1, TRIP11, TSKU, FGF4, CTDSPL2, TAGAP, AHNAK, CNNM3, XRRA1, PRRG1, RASA2, RPS6KA2, AKTIP, ZDHHC8, ANKRD33B, POPDC1, ATOH1, BCL6, TIMM8B, TP53INP2, GGCX, NHSL3, SMURF1, CSRNP3, ZBTB20, NAV2, KCNRG, CRIM1, RAD23B, ASXL2, ZNF652, LIMK1, DGKH, IQSEC2, PER1, LDLR, NEUROG1, ACSF2, NBEAL2, ABHD2, URGCP, CDKN1A, TRIM44, PCYT1B, FRMD4B, IQSEC1, REEP3, SP8, LDLRAD3, ERC1, ARHGAP31, CAMK2N1, CRK, TSG101, DNAJB9, FICD, IL6ST, HS2ST1, DOK6, XKR4, NTN4, FGD5, CCL1, TCF4, SPRY4, TMEM245, CCND1, STARD4, CRY2, KIF26B, PALLD, SAMTOR, ELOVL6, STAT3, CAPRIN1, IP6K1, TNRC6B, ANKRD50, CEP128, NIBAN2, GNA11, PDK3, SHF, POU6F2, CDC37L1, FAM216B, NFIB, GATAD2B, NCOR1, BMP2, RPS6KA1, PTGFRN, ARMC8, UBFD1, ARHGEF28, DSG4, EIF5A2, ITGA4, HABP4, SLC49A4, MBNL3, ZFP91, TRIM3, SERTAD2, LRP12, RASSF3, LRRC55, MCL1, LRIG1, CRYBG3, PCDHA4, RAPGEF2, DENND10, OPCML, TOLLIP, MAP3K5, SLC9A2, AP3D1, QNG1, TMEM100, FOXF1, EIF2S1, CCDC50, SLC30A5, PPARD, DPP3, BMPR2, CCDC144A, VTI1A, CNOT12, CAMTA2, PAFAH1B2, HIF1A, KCNB1, UBE2B, AGO2, TCF7L1, CTSA, RORA, LYSMD3, MSMO1, NEURL1B, ZBTB6, GRIN2B, MBD2, AKAP13, KCNJ10, NCOA3, CCNG2, ARHGAP26, SV2B, TBC1D10C, PRRG4, PRR15, SYT7, TWIST1, PCDHA6, KCNK9, OTUD1, C2orf69, LIN52, IPO7, NEUROG3, GRHL2, RAB12, TGFBR2, DNAJC16, ACER2, KATNAL1, TMEM127, SOWAHC, DAZAP2, TMEM132B, PPARGC1B, RAB10, SOS1, VASP, PPP1R21, PHIP, FCHO2, QKI, ZNF70, U2SURP, LRATD2, UPF3A, UXS1, YPEL1, BECN1, ARSJ, FHIP2A, TBC1D2, PLAGL2, BBX, TRIM8, TRPM3, PAFAH1B1, PIKFYVE, FAM13A, HBP1, SRCIN1, NANOS1, KIF3B, PTPRD, PDS5A, EMSY, USP28, LHX6, FOXJ2, SRSF12, PPP1R15B, SOBP, RORB, NSD3, TBX3, MAPK1, FNDC3B, PCDHA3, YPEL2, SETD7, NIBAN1, TENT5C, ZFYVE26, SLC38A1, SLC5A3, SH3BP5, OXR1, ST6GALNAC3, SH3PXD2A, THRA, DMRTA2, CEP97, GPLD1, TTPAL, ARHGEF7, KMT5B, DIP2A, TUSC2, G3BP1, SLC6A5, RARB, KMT2C, TRIM71, DRD1, S1PR1, SCN1A, KIF1B, AEN, AJUBA, EPHA5, GOSR1, SIK2, RYBP, CCDC71L, BCL2L11, RUBCN, SIRT7, UGDH, ZBTB47, LRRC40, HOXA2, UBE2J1, PPP2CA, SLAIN2, TMEM168, MTMR3, ZNF362, SEMA5A, TMEM64, ZBTB9, STK11IP, ANKRD13C, SASH1, AGO3, AJAP1, RAB11FIP1, NABP1, EEA1, PPP6R3, SLC16A6, KMT2B, VPS13A, FRMD4A, INO80D, MLLT1, NAPEPLD, EXPH5, COX7A2L, CAPRIN2, CELSR2, E2F1, LAMTOR1, ETV1, FRRS1L, NEUROG2, AK4, ST3GAL1, PRDM6, CLUH, DDHD1, DCBLD2, CD274, MAP7, OGA, FAM219B, DNAJB6, PITPNA, ZBTB44, SAMD12, DNM2, PCMTD1, CHRM2, PLAG1, LRRC20, ADGRD1, MICAL3, MBD5, LCOR, ZNF704, EEIG1, SNX8, SLC30A1, ARL4C, FAF2, RBM15B, PREX1, AP2B1, RBMS1, TIAM1, BHLHE41, ADAMTSL2, ZBTB21, PDGFRA, PSEN1, RPS6KA5, TIMP2, PFN2, SLC1A2, HECTD2, PCDHAC1, TXNIP, UBE2QL1, ARHGEF10, ATP11A, PDLIM5, IL17RD, NRSN1, SGTB, ITCH, SLK, SMOC1, PURB, SDC2, PTBP1, DNAJC27, ZBTB37, CDCA3, ISM1, SRGAP3, SEMA4G, KIAA0232, HSPA8, FBXO41, ERBB3, ULK1, HDAC4, ITGB8, SFMBT1, C6orf120, HOXB13, RUNDC1, FAM131B, TMEM25, KLHL20, NR4A3, PRKACB, C15orf61, CDC23, BRMS1L, TIMM17A, NFAT5, CADM2, PLCB1, NKX6-1, TP73, PTEN, ARHGAP42, COX20, ARHGEF3, ZBTB8A, GAN, RUNX3, SNX12, TET3, HCN4, PXYLP1, MTF1, THBS2, AKAP11, ANKIB1, MKNK2, UBE3C, MCM3, CRAMP1, MYNN, WDFY2, PPP1R3B, BICRAL, TRIM32, PTPN4, SERP1, RAPGEF1, NUBP1, GJA1, CYB561D1, AHRR, MCM9, LYPD6, ZFPM2, PIP4K2C, ZNF217, SEMA4B, FBXO39, DERL2, DYRK1A, FOXB1, FXR1, STYX, PKNOX1, AAK1, ADAM9, DOCK4, ATG2A, RLIM, TANC1, ZNF512B, SRPK2, USP31, MYO9A, TMEM231, HLF, SQSTM1, POLR3G, KPNA5, MAK16, RUFY2, COL19A1, ABCG4, SKI, STK17B, ZBTB43, CIC, MAPK4, RGL1, ACTR1A, MLLT6, FAT2, C3orf70, ZRANB1, FBXO10, REV3L, ATXN1L, TNKS2, AKAP9, CD69, JPT1, LRCH1, JOSD1, VASH2, MCF2L, UBASH3B, ZFAND4, WWC2, MICOS10-NBL1, CERCAM, DAB2, WDFY3, BCR, IGSF10, YPEL4, LUZP1, MEX3D, FIGN, TGFBRAP1, CRTC3, SALL1, DYNC1LI2, MAP3K12, SLC11A1, RAB5B, USP47, ARHGEF11, EPHA4, TNRC6A, ABHD5, FAM199X, RAB11FIP4, USP53, RAB11FIP5, HTR2A, TACC1, RSRP1, IKZF4, PRDM12, RGMA, CABLES1, PCDHA12, NHLRC3, CNGB3, RB1, CLIP4, INTS6, SIK1, SLC7A2, PKIA, SNTG1, CYBRD1, ANKRD52, SATB1, RGS4, BAMBI, RBM24, LHX8, GBF1, PGP, RBL1, ATL3, TNFAIP1, TET1, RNF2, CSF1, MXD1, B3GALT2, SLC29A2, DDX5, PBX3, MYO1D, CDK6, SMIM14, ACVR1B, ANKRD28, CRIPT, TMX3, HMGB3, MCC, QTMAN, TPPP, ROCK2, BRWD1, SLITRK2, SMAD6, METAP1, IPCEF1, PANX2, RPS6KA3, HS3ST3A1, LRP1B, LASP1, SLC30A7, FEM1C, CABCOCO1, PHF6, TBC1D20, AKT3, ACVRL1, EGR2, RSBN1, FOXQ1, ASF1A, SKOR1, KAT2B, CXCL8, UBASH3A, TLE4, FBXO31, NCEH1, NBEAL1, PCDHA5, ANKRD29, PARD6B, UNK, BICD2, PPP3R1, RUNX1, ZNF703, ADAMTS5, RASD1, PLXDC2, SMAD5, FAM13C, ZFYVE9, ANO6, MORF4L1, EFNB1, E2F5, RNF6, UEVLD, ARHGAP35, SULF1, POU6F1, CDH24, CCNT2, YOD1, WIPF2, ITPKB, SYNCRIP, SIN3B, TBL1X, SLC46A3, GUCY1A1, SUCO, SORL1, FAM117B, PRDM10, PTPRJ, FNBP4, SCRT2, TTC9, TCF21, KCNS2, ZNF532, TIPARP, RORC, PEX5L, KLF12, SLC30A3, FJX1, CAPN7, AFG1L, HECA, FSTL4, FASTK, KPNA4, PIP4K2A, GALNT10, SLC2A4, EIF5B, LRP8, CPEB3, PGM2L1, RIMS2, PLSCR4, PDCD1LG2, GDF11, GOLGA1, PDE1B, IPMK, FAM222B, DSTYK, RPS6KA6, DLGAP2, KMT2A, CCSER2, EFCAB14, NUFIP2, TXLNA, MTSS2, MTERF4, IL25, SRI, KRT81, ASXL3, CTDSPL, PCDHAC2, RGS9BP, E2F3, PRR12, SP9, LDLRAP1, UBR5, SSX2IP, WDR82, ENTPD4, SLC40A1, PLXNA1, SLC25A36, ISM2, PCDHA10, JAK1, MED17, HAPSTR1, ZNF236, CD226, CNNM2, XRN1, KPNA2, TRPS1, MAP3K9, ATP1A2, FBXL3, THRB, PHAF1, MAPRE3, CEP120, PHTF2, SLC35F3, MID1, KIRREL1, SLC24A4, ELK3, GPR137B, EPGN, CREB1, CSNK1G1, TVP23C, PLEKHO2, TNFRSF21, FRS2, SYNE2, RBBP7, FHIP2B, LAMP5, TP53INP1, KLHL2, MMP24, FAM117A, DUSP2, IL1RAPL1, ARHGAP12, PRR16, HAS2, UBN2, TMED8, ZSCAN25, SUSD6, MAP3K2, SNX9, FBXL5, GMCL1, ITFG1, FAM3C, SPRED1, FRK, RNF13, AFF1, NPAT, HEG1, MAP3K8, FNBP1L, TET2, ATG2B, NPAS2, SCML2, TMEM123, TWF1, CYP2U1, RETREG3, SHOC2, BCL2L2, SLC41A1, NTN1, BNIP3L, CDH19, NPAS3, USF3, CHD5, EIF4E, C3orf38, SCD5, KLHL15, TROAP, PCDHA8, GMPR, CENPO, ADRA1B, KLHL28, FRMD6, TRIM36, COL4A1, DENND11, GPR63, SLC22A23, ARID4A, MED6, TVP23B, GDA, CHIC1, SRGAP1, NEK9, DNAJC15, CERS6, GABBR2, ARAP2, PTPN3, TANC2, SH2D5, VANGL1, PHF1, TGFB1I1, RPP14, HMGA2, BICC1, MYO5B, COX8C, PFKFB3, RAB22A, GPR37L1, KLF11, ZNF25, NAA30, ATXN7L1, MFAP3L, USP46, MKLN1, WASF3, ORMDL3, SEPTIN7, TTC7A, UNKL, DCAF8, SHISA6, RASGRF2, ZNF74, ICMT, LITAF, LLPH, FYN, GLIS3, CDCA7, ABL2, NPM1, CREBRF, ZHX2, ACAP2, SNX21, ESR1, UCP3, RASSF2, PPARA, ARHGAP1, TENM1, PKD1, FSD1L, SMAD7, MAPRE1, EFNB2, EIF4G2, ZNFX1, TAOK2, ZC3H7B, ANKFY1, UBE2W, CMKLR1, REST, MYCN, PSMB5, GID4, GIGYF1, TBC1D17, DEDD, IRF1, PURG, CHST7, FAM177A1, BAHD1, BTG3, EREG, CENPQ, MALSU1, STEEP1, RAB30, EDA2R, TGOLN2, KIAA1671, WEE1, RGS17, FBXO21, SALL3, FAIM2, NSD2, TSC22D2, PLEKHA8, ZDHHC9, SLC67A2, RBMS2, PPM1A, ELK4, ATE1, USP24, OCRL, MXI1, VAV2, GPR157, GPD2, KLHL8, BNC2, TRIM37, NAGK, SYNM, ALX4, FBXO28, WDR37, LIMA1, SLC39A6, SLC25A44, RBM20, TMUB2, SESN2, EGLN1, RBL2, CYP26B1, RAB8B, CNN1, SINHCAF, UBE2Q2, MAT2B, COQ2, ONECUT3, RGMB, ACBD5, STX6, CUL3, FBXW11, FGD4, KCNK10, ENTREP2, CNOT7, PKD2, BTG1, B4GALT6, CAMK2N2, TAFA1, CIT, SMAD1, CSNK1A1, PHC3, EZH1, RPA2, SNX16, PLEKHA3, F3, ACSL4, HAUS8, SOCS7, KIF5A, NEUROD2, TMTC1, SLC4A7, ZNF827, MARCHF8, OSM, GPC6, ACIN1, SLC25A51, CMPK1, GNS, EPHA7, RB1CC1, MPDZ, OSBPL5, ARID4B, YTHDF3, TMEM50B, HMBOX1, ELAVL2, TOPORS, PCDHA11, EPAS1, PPP2R2A, LMO3, NUP35, TNS1, SLITRK3, MINK1, TAL1, RCOR1, RRAGD, MECP2, STK11, PGBD5, TRPC4, NEDD4L, MIER2, ZC3H12C, CEP170, ITGB6, PLEKHA7, PLS1, VPS26A, KLF3, ANKRD9, CANT1, WNK3, ATG7, ITPRIPL2, CREB5, TMCC1, JAZF1, ALG3, SLC48A1, SLC16A12, SS18L1, ARL4A, PPP1R3G, SLC6A9, BZW1, TMBIM6, SACK1F, POLQ, RRM2, WFS1, KDM2A, SLC24A2, RSRC2, RASL11B, GINS1, UTP25, TSR1, APP, OTUD4, FNDC3A, TBCEL, GINM1, PRRX1, ZNF805, PARP6, MRTFB, RNF38, USP3, MAGOHB, MAP3K1, VLDLR, CMTM4, CMTR2, NKX2-2, ZDHHC1, ATP2B2, CSGALNACT1, SAR1B, BTBD7, DUSP8, SLC4A4, MARCHF6, WNT9B, GCNT4, TRPV6, NKX3-2, MED12L, TMEM200C, SOX4, FOXL2, SNTB2, FMNL3, C2CD2, FGF12, NHS, TAOK3, DYRK2, KLHL36, KPNA3, IRF9, IGF2BP1, ATOH8, PTCHD1, ZNF618, MAST3, COL4A3, DNAJC28, GPR6, RNF128, CASP9, ERO1B, NIN, SEMA7A, BID, RETREG2, ZNF800, JCAD, RABEP1, ZNF202, GNB5, TRAPPC14, UNC80, RIMKLA, PON2, RAPGEF4, DPF3, ZBTB18, PTPDC1, MASTL, NKIRAS1, TRIP10, PTHLH, SHANK2, ATG16L1, WNK1, PEAK1, ARL1, HS3ST5, EPHB4, VEGFA, RNF217, TRIOBP, CHD2, SUMF1, USP37, STXBP5, FEM1B, ZBTB7A, PDE3B, NFIC, TMEM131L, RASGEF1A, SCN2A, TBC1D8B, NR2C2, ELOA, SCAMP2, ZXDA, LYST, ATAD2, L3MBTL3, HIVEP3, MFN1, SESN3, PCDHA13, MFN2, TSHZ3, ERMP1, PPP6C, PLEKHM1, BAG2, CXCL14, ANKRD12, MMP2, MAP3K11, DENND5B, TAOK1, FOXA1, APPL1, GAB1, DYNLT5, ZBTB41, CCND2, PCDHA1, OSR1, REPS2, MAP3K3, ZNF2, PCDHA2, NOL4, M6PR, ATG14, MARCHF1, EGFR, TADA2B, MIMS1, BMP2K, AGO1, ST8SIA3, ARHGEF18, CACUL1, HYCC2, PDGFB, FGF5, PXK, SLC36A1, YES1, FBXO48, ANKH, CC2D1A, SAMD8, LAMA3, SKIDA1, PIK3R1, TSPAN9, MAPK1IP1L, DPYSL5, FAM168A, PFKP, ANKRD17, ARL5A, URI1, EIF4H, ZNF148, ZBTB4, OTUD3, GPR137C, GIT2, MARK4, NCKAP5, PLPPR5, FLT1, SCAMP5, IL1RAP, MIDN, DAB1, FGD1, PIGH, ADAR, RNF150, PURA, PCDHA9, DIP2C, TRIM66, SFXN5, APCDD1, NETO2, KDM6B, FAT3, LAPTM4A, PKN2, HOOK3, MOSPD2, ABI1, ERI1, NTNG1, USP32, ZFYVE16, RAPGEFL1, DNAL1, SPTY2D1, UTS2B, AHCTF1, LHX9, TBC1D15, CHD9, PTPN21, SLC17A7, WAC, NEK10, OSTM1, KIF23, RNF4, ZNF597, ZBTB33, NPLOC4, SYTL4, CNOT6L, RAPGEF5, DPYSL2, SLC45A4, NRBP1, RAPH1, LIF, MOSMO, FURIN, MBTPS1, RAB21, KCNMB3, SIPA1L3, PDPR, CLOCK, RND3, C6orf62, IRF2BP2, UHMK1, SLC33A1, EXT1, PAFAH2, SLC16A9, AFF4, TTC39C, PANK3, E2F2, PTGR3, KLF10, GAREM1, CDC40, FAT4, LHX4, SLC25A27, MIER3, CFL2, INO80, TPRG1L, SIRPA, CAPN15, STC1, STRBP, ORAI1, TNRC6C, CCDC25, ABCA1, TLR4, APBB2, RPS6KA4, PHLPP2, TBC1D9, HPS5, UBXN2A, ZFP3, SLC39A9, IPO9, SOCS6, SENP5, EGLN3, USP6
